Paper: PMC12884001 (part 4 of 4)
Source: Rummagene, which extracts columns of genes from supplementary tables. Genes are given as human symbols even where the study used another organism, and not in the table's order.

Column: JEV2-15-e70221-s003.pdf-1-NDUFA4L2
Genes (58): FOS, MYLK, TMSB4X, H2AZ1, ACTG2, ANXA2, TMSB10, COL4A1, BGN, OAZ2, TIMP1, MT1A, SAA1, TPPP3, ITM2C, COL3A1, COL1A1, TYROBP, GJA4, SPARCL1, PLN, BIRC3, JUN, TSC22D3, RGS5, MYL9, CXCR4, SEPTIN4, CIRBP, RGS1, PCOLCE, PPP1R15A, CCL4, S100A4, RASD1, COL4A2, NNMT, PTTG1, TPM2, CD69, COL1A2, FOSB, DEFB1, STMN1, MYH11, S100A8, LYZ, PDGFRB, PPP1R14A, CENPF, NFKBIA, GADD45B, JUNB, RGS16, CCND1, COL6A2, PTPRC, LGALS1

Column: JEV2-15-e70221-s003.pdf-1-Unnamed_9
Genes (31): MGST1, MYL9, UGT2B7, CLU, THY1, ACTA2, PPP1R14A, COL4A1, SPARC, TMEM176A, EGLN3, MFGE8, SPINT2, TPM1, COL4A2, HILPDA, MYL6, CD70, PRSS23, TAGLN, FUT1, RNASET2, TPM4, TMEM176B, CALD1, MYLK, RGS5, TPM2, ACTB, BGN, S100A1

Column: JEV2-15-e70221-s003.pdf-2-SEPT4
Genes (42): RGS5, MT1A, GJA4, SAA1, BIRC3, MYL9, TIMP1, RASD1, COL3A1, MYH11, RGS16, CCL4, LYZ, CRYAB, COL4A1, DEFB1, CD74, S100A4, CIRBP, RGS1, LGALS1, COL6A2, FOSB, TAGLN, ACTG2, TPM2, FOS, NFKBIA, CXCR4, PLN, TPPP3, JUN, JUNB, MYLK, NNMT, COL1A1, CD69, ITM2C, COL4A2, TMSB4X, PTPRC, BGN

Column: JEV2-15-e70221-s003.pdf-2-Unnamed_9
Genes (29): PRSS23, TPM1, MYL9, THY1, SPINT2, CLU, HILPDA, CALD1, MFGE8, TPM2, UGT2B7, COL4A1, RNASET2, TMEM176A, S100A1, EGLN3, TPM4, TMEM176B, MYLK, MGST1, ACTA2, PPP1R14A, BGN, MYL6, RGS5, CD70, TAGLN, COL4A2, SPARC
